Gene lists read by software from the paper's tables and supplementary files (Rummagene). Names were converted to human gene symbols, whatever the organism studied; row order is not kept.

Genes (5): ELF3 FNDC3A VPS13B LGR6 NAV1
Column: 737.nxml--Gene_affected
Caption: by three or more sequential SNPs that were shared across all six Fonni’s Dogs (**Table 4**)  Regions of homozygosity shared by six Fonni’s Dogs, as identified from SNP-chip analysisLGR6ELF3NAV1VPS13BFNDC3A

Paper: PMC5068859
